Paper: PMC11502912
Source: Rummagene, which extracts columns of genes from supplementary tables. Genes are given as human symbols even where the study used another organism, and not in the table's order.

Column: 41598_2024_Article_75889.nxml-Table_3-Description
Genes (32): CCR7, CCR8, CD2, CD3E, CD79A, CD8B, CTLA4, GZMB, HLA-DPA1, HLA-DQB1, HLA-DRA, IL12A, IL12B, IL13, IL17A, IL21, IRF5, KIR2DL3, KIR2DL4, KIR2DS4, KIR3DL1, KIR3DL2, KIR3DL3, LAG3, MS4A4A, STAT1, STAT4, STAT5A, STAT5B, STAT6, STIM1, VSIG4

Column: 41598_2024_75889_MOESM3_ESM.xlsx-Table_S3-Supplementary_Table_S3_DEPs_log2FC_1_P_Value_0_05_in_TN_vs_NN
Genes (375): ABCB7, ABCE1, ABHD12, ABI3BP, ACBD3, ACIN1, ACLY, ACOT7, ACTL6A, ADAR, ADH1B, ADISSP, ADSS2, AGMAT, AHCY, AHSA1, AIMP2, ALDH18A1, ALDH1A1, ALG5, ALYREF, AMY2A, ANXA3, ANXA4, APMAP, APOOL, ARPC1A, ATAD3B, ATP2A2, ATP6V1C1, ATXN2L, B4GALT5, BAG6, BCAP31, BID, BZW2, C8orf82, CA2, CAPG, CAPRIN1, CARM1, CBR3, CBX3, CCDC47, CDA, CDC5L, CEACAM1, CEACAM5, CELA3A, CHCHD3, CHD4, CHID1, CHMP4B, CHST5, CKAP4, CLCA1, CLINT1, CLNS1A, CNBP, CNN2, COL12A1, COL14A1, COL6A3, COLGALT1, COMT, CP, CPNE1, CPOX, CPSF6, CSE1L, CSNK2A1, CSNK2B, CSTF1, CTBP2, CTPS1, CTTN, CYP2S1, CYP7A1, DARS1, DAZAP1, DCN, DDX18, DDX19A, DDX21, DDX27, DDX39A, DDX3X, DDX5, DDX6, DHX9, DKC1, DNAJA1, DNAJB1, DPM1, DPY30, DRAP1, DRG1, EBP, EIF1AX, EIF2A, EIF2S2, EIF2S3, EIF3G, EIF4E, EIF5B, EIF6, ELOVL1, EMC1, EMD, EML1, ENAH, EPB41L2, FAF2, FASTKD4, FBL, FCGBP, FERMT1, FHL2, FKBP4, FOXK1, FSCN1, FUS, G3BP1, GAL, GALNT2, GCG, GCN1, GIPC1, GIT2, GLIPR2, GLRX3, GLYR1, GNAI3, GNPAT, GORASP2, GSPT1, GSTM1, GSTM3, H2BC11, HACD3, HACL2, HCFC1, HDGF, HDHD2, HDHD5, HDLBP, HGS, HMGA1, HMGB1, HNRNPDL, HNRNPH1, HNRNPLL, HNRNPM, HNRNPU, HSP90AB1, HSPA9, HSPD1, HSPH1, IARS1, IFITM1, IGF2BP3, IL32, ILF2, ILF3, IMMT, IMPDH2, IPO4, IPO5, IRF2BP2, JCHAIN, JPT1, KHDRBS1, KHSRP, KPNA4, KRT18, LACTB2, LBR, LIN7C, LMCD1, LONP1, LRPPRC, LTBP1, LUC7L3, LYZ, M6PR, MACROD1, MARCKSL1, MCM2, MCM4, MEAK7, MEMO1, MGP, MISP, MLEC, MNDA, MRE11, MRPL19, MRPL41, MRPL46, MRPS17, MRTO4, MTA2, MTHFD1L, MUC13, MYBBP1A, MYH14, MYH9, NAA10, NAMPT, NCAPG, NCLN, NDRG3, NES, NMT1, NOLC1, NONO, NOP56, NOP58, NPM1, NSDHL, NSFL1C, NSUN2, NUCLEOLIN, NUDC, NUDT4, NUP133, NUP210, NUP93, OLFML1, P3H1, PA2G4, PABPC1, PABPC4, PCNA, PCYT1A, PDAP1, PDCD4, PDP1, PGRMC1, PHF6, PKM, PLBD1, PLIN3, PLOD3, PLS3, PLSCR1, PMM2, PMPCB, PNN, POF1B, POFUT1, POLR1C, POLR2C, POTEE, PPA1, PPIH, PPME1, PRELP, PRKDC, PRKRA, PRMT1, PRP4K, PRPF19, PRPF4, PRPF8, PRPH, PSMC2, PSMC4, PSMC5, PSME3, PTBP1, PTGR1, PTPN1, PTRH2, PUF60, PYCR2, RAE1, RALY, RAVER1, RBM17, RBM8A, RCC2, REEP5, RNF114, RNPS1, RPE, RPL18, RPS15, RPS29, RSL1D1, RTCA, RUVBL2, S100A11, S100B, S100P, SAP18, SDCBP, SEC11A, SEC24C, SEC61A1, SERBP1, SERPING1, SERPINH1, SF1, SF3A1, SF3B3, SF3B6, SFPQ, SGPL1, SH3GL1, SLC12A2, SLC1A5, SLC25A12, SLC25A13, SLC25A5, SLC25A6, SLC3A2, SLIRP, SMU1, SND1, SNRNP70, SNRPD1, SNRPG, SNRPN, SNU13, SORBS2, SPARC, SRC, SRPK1, SRRM2, SRRT, SRSF11, SRSF2, SRSF7, SSB, SSBP1, STAT1, STAT3, STAU1, STMN1, STOML2, SUGT1, SURF4, SYNCRIP, TAP1, TBCE, TF, TFRC, THEM6, TIMP1, TM9SF4, TMA7, TMCO1, TMEM33, TMEM41B, TNPO1, TOMM70, TPM4, TPPP3, TPR, TRAP1, TRIM28, TSNAX, UBA2, UBAP2L, UBE2K, UBQLN1, UBXN1, UMPS, UPF1, VBP1, VDAC1, XPO1, XRN1, YBX1

Column: 41598_2024_75889_MOESM3_ESM.xlsx-Table_S4-Supplementary_Table_S4_DEPs_log2FC_1_P_Value_0_05_in_TD_vs_ND
Genes (583): AARS1, ABCE1, ABCF1, ACAT2, ACBD3, ACLY, ACOT7, ACSL3, ACTL6A, ADAR, ADPRS, ADRM1, ADSS2, AHCY, AHSG, AIMP2, ALB, ALDH1A1, ALDH4A1, ALYREF, ANP32E, ANXA4, AOC3, AP1G1, APCS, APEX1, APOA2, ASPN, ATAD3A, ATP2A2, ATXN2L, B4GALT5, BAG6, BCCIP, BCLAF1, BID, BPNT1, BTF3, BUB3, BZW2, CAB39, CACYBP, CAD, CALD1, CALU, CAPRIN1, CARHSP1, CARM1, CARS2, CAVIN3, CBX3, CCT3, CCT7, CCT8, CDC5L, CDK5, CDV3, CHCHD2, CHERP, CHMP1A, CHMP4B, CIAO1, CKB, CLINT1, CLTA, CNBP, CNN2, CNOT9, CNPY2, COL6A1, COL6A2, COL6A3, COLGALT1, CORO7, COXFA4, CPNE1, CPOX, CPSF6, CROCC, CSNK2A2, CTBP2, CTNNB1, CTNNBL1, CTPS1, CTTN, CYP2S1, CYP51A1, CYRIB, DARS1, DAZAP1, DCN, DDX17, DDX19A, DDX21, DDX39A, DDX39B, DDX3X, DDX46, DDX5, DDX6, DEFA3, DEK, DHX15, DHX9, DIAPH1, DKC1, DNAJA1, DNAJB1, DNAJC10, DNAJC3, DNM1L, DPT, DPY30, DRG1, DSG2, DTYMK, DUT, EBP, ECPAS, EEF1B2, EEF1D, EEF1G, EFTUD2, EHD2, EIF2AK2, EIF2S1, EIF2S2, EIF2S3, EIF3A, EIF3B, EIF3D, EIF3G, EIF3K, EIF4A1, EIF4A3, EIF4E, EIF4G1, EIF4G2, EIF5B, EIF6, ELAVL1, ELOC, EMD, EML4, ENOPH1, EPRS1, ERH, ERO1A, ERP44, ETF1, EWSR1, FAF2, FASN, FBL, FBLIM1, FBLN2, FCGR3A, FDPS, FHL2, FIP1L1, FOXK1, FSCN1, FUS, G3BP1, G3BP2, G6PD, GAA, GAL, GALNT2, GART, GBP1, GC, GCA, GCLM, GCSH, GEMIN5, GFUS, GGCT, GLIPR2, GM2A, GMDS, GMPS, GNG5, GOLT1B, GRPEL1, GRSF1, GSPT1, GSTM1, GTF3C4, GTPBP1, H1-0, H2AC20, H2BC11, HACD3, HBB, HDGF, HDLBP, HGS, HLA-A, HLA-B, HLA-C, HM13, HMGA1, HMGB2, HMGCS1, HNRNPA1, HNRNPA2B1, HNRNPA3, HNRNPAB, HNRNPC, HNRNPD, HNRNPDL, HNRNPF, HNRNPH1, HNRNPH2, HNRNPK, HNRNPL, HNRNPM, HNRNPR, HNRNPU, HNRNPUL1, HPX, HSD17B12, HSP90AA1, HSP90AB1, HSPA4, HSPA5, HSPA9, HSPD1, HSPE1, HSPH1, IARS1, IGF2BP3, IGL, ILF2, ILF3, IMPDH2, INF2, IPO7, IRF2BP2, IRF6, ISCU, ISG15, ITGA2, ITIH1, JPT1, KARS1, KHDRBS1, KHSRP, KIF5B, KPNA6, KRT17, LACTB2, LAMP2, LAMTOR5, LARP1, LBR, LMCD1, LONP1, LOX, LRPPRC, LRRC59, LSM1, LSM8, LUC7L2, LUC7L3, LUM, LYPLA2, MACROD1, MAGOHB, MAGT1, MANF, MAOB, MAP7, MAPRE1, MARCKSL1, MAT2A, MATR3, MBNL1, MCM4, MEAK7, MEMO1, MFAP5, MISP, MLEC, MMGT1, MMP9, MNDA, MRPL12, MRPL46, MRPS17, MRPS27, MRTO4, MT-CO2, MTA2, MTHFD1, MYG1, MYO1C, NAA10, NAA15, NACA, NAMPT, NAP1L4, NARS2, NASP, NCLN, NDUFAF2, NME1-NME2, NMT1, NNMT, NONO, NPM1, NSDHL, NSUN2, NTPCR, NUCLEOLIN, NUDT21, NUDT5, NUP133, NUP155, NUP210, NUP93, NUTF2, OCIAD2, OGN, ORM1, ORM2, PA2G4, PABPC1, PABPC4, PAFAH1B3, PAICS, PAPSS1, PARP1, PBDC1, PCBP2, PCNA, PCYT1A, PDIA6, PDS5B, PDZK1, PFAS, PFDN2, PGAM5, PGD, PHF5A, PITRM1, PKP3, PLCB3, PLIN3, PLS3, PML, PMM2, PMPCA, PMPCB, PNN, PNP, POF1B, POLDIP2, POLR2C, PPA1, PPID, PPIH, PPME1, PPP5C, PRELP, PREP, PRKDC, PRMT1, PRMT5, PRP4K, PRPF19, PRPF4, PRPF40A, PSMA7, PSMB4, PSMB8, PSMB9, PSMC4, PSMC5, PSMD1, PSMD11, PSMD4, PTBP1, PTBP3, PTCD3, PTGES3, PTMA, PTPN11, PTRH2, PUF60, PWP1, PYCARD, PYCR1, PYCR2, RAB6A, RACK1, RAD21, RALY, RAN, RANBP1, RANBP3, RANGAP1, RARS1, RAVER1, RBM10, RBM14, RBM3, RBM39, RBM8A, RBMX, RCC1, RCC2, RCN1, RDH11, REG3A, RNPS1, ROMO1, RPA2, RPA3, RPL12, RPL4, RPL9, RPRD1B, RPS13, RPS15, RPS2, RPS27, RPS28, RPS29, RPS4X, RPS5, RPS7, RUVBL1, RUVBL2, S100A11, S100B, SAE1, SAP18, SAR1A, SARNP, SDCBP, SEC22B, SEC61B, SELENOI, SERBP1, SERPINB6, SERPINB9, SERPINH1, SET, SF1, SF3A1, SF3A3, SF3B1, SF3B3, SF3B5, SF3B6, SFPQ, SGPL1, SH3GL1, SHMT2, SLC1A5, SLC25A4, SLC30A7, SLC3A2, SLIRP, SMARCA4, SMARCA5, SMARCC2, SMARCE1, SMC3, SMU1, SND1, SNRNP200, SNRNP70, SNRPA, SNRPA1, SNRPC, SNRPD1, SNRPD2, SNRPE, SNRPF, SNRPG, SNRPN, SNTB2, SNU13, SNX1, SOD3, SORD, SRC, SRP72, SRP9, SRRM2, SRSF1, SRSF10, SRSF11, SRSF2, SRSF3, SRSF6, SRSF7, SRSF9, SSB, SSBP1, STAT1, STAT3, STAU1, STMN1, STRAP, SUGT1, SULT1A3, SUPT16H, SYAP1, SYNCRIP, TAF15, TAP1, TAP2, TAPBP, TARDBP, TBL1XR1, TBL2, TCOF1, TCP1, TECR, TF, THEM6, THOC3, THRAP3, TIMM8A, TM9SF3, TMA7, TMCO1, TMEM33, TMEM41B, TMPO, TMSB10, TNPO1, TNS3, TNXB, TOMM22, TOMM34, TOMM6, TPPP3, TPR, TPT1, TRA2A, TRANK1, TRAP1, TRIM25, TRIM28, TRIM4, TRMT112, TTLL12, TTR, TUBA1C, TUBB2B, TXNDC12, U2AF2, UBA2, UBA5, UBA6, UBAP2L, UBE2I, UBFD1, UBQLN1, UCHL3, UCHL5, UMPS, UNC45A, USO1, UTP4, VAPB, VDAC1, VIP, VTA1, WARS1, WASHC4, WBP11, WDR82, XPO1, XPO7, XRN1, YBX1, ZMPSTE24

Column: 41598_2024_75889_MOESM3_ESM.xlsx-Table_S5-Supplementary_Table_S5_DEPs_log2FC_1_P_Value_0_05_in_TN_vs_TD
Genes (105): ACTB, ACTG1, ADISSP, APOBR, ASPH, ATP1B3, BRK1, C4B, CALD1, CARHSP1, CASK, CDC5L, CELA3A, CHMP1B, CNOT9, COASY, COX7C, DHX32, DNAJA1, DNAJC7, EFTUD2, EIF3G, EIF4H, EML1, ENAH, ENPP4, FBLIM1, G3BP2, GALM, GCLM, GPD1, GRSF1, GSTM3, HKDC1, HLA-A, HLA-B, HM13, HMGN4, HSD17B8, HYPK, IFI16, IRF2BP2, ISCU, ITIH1, ITIH4, KGD4, LSM1, MAP3K20, MAP7, MGP, MMGT1, MRPL19, MT-ATP6, MYG1, MYO1D, NAAA, NDRG2, NDUFA12, NDUFB10, NDUFS2, NDUFS5, NHERF1, NME3, NUP155, PDXDC1, PDZK1, PHF5A, PLCB3, PMPCA, PPM1A, PTGIS, PTPN11, RAD50, RANBP3, RDH13, RPL6, SART1, SELENOI, SERPINA7, SH3BP1, SH3GLB1, SLC44A1, SMARCC2, SNRNP70, SNX1, SRRM1, SRRM2, STARD10, SULT1A3, SVIL, TMA7, TMED2, TMED5, TMPO, TRIM4, TRPM4, TSPAN1, UBE2K, UBFD1, UBLCP1, VIM, WBP11, WDR82, YARS1, ZZEF1
